Paper: PMC13744522
Source: Rummagene, which extracts columns of genes from supplementary tables. Genes are given as human symbols even where the study used another organism, and not in the table's order.

Column: v1.xml-Table_1-Group; 11259_2026_11603_MOESM2_ESM.pdf-1-Unnamed_0
Genes (5): BAG6, C6orf47, CLIC1, GPANK1, PRB3
